Paper: PMC7930272
Source: Rummagene, which extracts columns of genes from supplementary tables. Genes are given as human symbols even where the study used another organism, and not in the table's order.

Column: 41598_2021_84607_MOESM1_ESM.docx-13-Gene_ID_or_Symbol
Caption: guanidinium thiocyanate–phenol–chloroform extraction and a TRIzol based, to user-friendly kits were evaluated (Supplementary Fig. **S1**)  Supplementary Information
Genes (62): AHSP, ALYREF, ARF6, ASF1A, ATP6V1G1, BCL2L1, BTG1, CD44, CD69, CEBPD, CKS2, DUSP1, DYNLL2, EFEMP1, EIF5AL1, ELAVL1, FAM120A, FTL, GIMAP7, GPR183, H3-3B, HBM, HLA-A, HLA-B, HLA-C, HLA-E, HNRNPAB, HNRNPDL, HSPA5, JUNB, JUND, KCMF1, LAPTM5, LEPROTL1, MIMS2, MIX23, MSN, MT-ATP6, MT-CO1, MT-CO2, MT-CO3, MT-CYB, MT-ND1, MT-ND2, MT-ND4, MT-ND5, MYL12B, PPP3R1, PSMD14, RBM38, RHOA, RPL36AL, SELL, SRRM2, SSR1, STMP1, TENT5C, TMSB10, TNFRSF1B, TXNIP, VAPA, ZFP36L2
